Source: Rummagene, which extracts columns of genes from supplementary tables. Genes are given as human symbols even where the study used another organism, and not in the table's order.

Genes (8): ATF4 ATF6 EIF2AK3 ERN1 GAPDH HSPA5 VLDLR XBP1
Column: fphar-10-01134.nxml--Gene
Caption: XBP1, PDI, MTP, ATF6, and apoB 100 (the primers of PCR are listed in **Table 1**)  Primer sequencesGRP78PERKIRE1ATF6eIF2αATF4VLDLRapoB 100XBP1PDIMTPGAPDH

Paper: PMC6779828
